Paper: PMC1420802
Gene lists read by software from the paper's tables and supplementary files (Rummagene). Names were converted to human gene symbols, whatever the organism studied; row order is not kept.

Column: gkl063.nxml--Gene_symbol
Caption: 000 transcripts. Approximately 460 genes were down-regulated ≥2.5-fold upon SDK treatment (Supplementary Data S4). **Table 1**  SDK down-regulated genesaZNF217SPRY2ADNPDKK1MYCSPRY1PUM1PDE4DCTCFARID5BNUP153DYRK1ARAI17PHLDA1NEDD9MCL1EIF2AK3SPRED2TSC22D2RNF184ID3PPP1R15BCRSP6C19orf7TGIFPUM2E2F6WACCHD1SPRY4KLF10ARID4BKIAA0232KIAA0261ZCCHC8RBM16ZNF278RSBN1SLC38A2MAT2AC20orf158DDX20SERTAD2LOC58486ZNRF3IFRD1
Genes (44): ADNP ARID4B ARID5B CHD1 CTCF DDX20 DIDO1 DKK1 DYRK1A E2F6 EIF2AK3 ID3 IFRD1 KIAA0232 KLF10 MAT2A MCL1 MED17 MSL2 MYC NEDD9 NUP153 PATZ1 PDE4D PHLDA1 PPP1R15B PUM1 PUM2 RSBN1 SCAF8 SERTAD2 SLC38A2 SPRED2 SPRY1 SPRY2 SPRY4 TSC22D2 WAC WAPL ZC3H4 ZCCHC8 ZMIZ1 ZNF217 ZNRF3
